Gene lists read by software from the paper's tables and supplementary files (Rummagene). Names were converted to human gene symbols, whatever the organism studied; row order is not kept.

Genes (6): CLCN5, CUBN, INF2, NPHS1, NPHS2, WT1
Column: mmc1.pdf-4-Gene

Paper: PMC11843120
